Paper: PMC7941874
Source: Rummagene, which extracts columns of genes from supplementary tables. Genes are given as human symbols even where the study used another organism, and not in the table's order.

Column: v1.xml-Table_1-Protein
Genes (13): XRCC1, POLB, FEN1, ERCC2, WRN, ERCC5, POLH, ERCC3, PRKDC, BLM, XPA, BRCA2, APEX1
